Paper: PMC10975535
Source: Rummagene, which extracts columns of genes from supplementary tables. Genes are given as human symbols even where the study used another organism, and not in the table's order.

Column: pharmaceutics-16-00344.nxml-Table_1-Formula_Code
Genes (7): ATP5PF, F2, F3, F5, F7, F8, F9
